Paper: PMC11099358
Gene lists read by software from the paper's tables and supplementary files (Rummagene). Names were converted to human gene symbols, whatever the organism studied; row order is not kept.

Column: WJD-15-958.nxml-Table_1-Gene
Genes (8): SYT4 SYT11 SYT2 SYT3 MYT1 SYT13 SYT7 GAPDH
